Paper: PMC8733160
Source: Rummagene, which extracts columns of genes from supplementary tables. Genes are given as human symbols even where the study used another organism, and not in the table's order.

Column: fcvm-08-810291.nxml--Unnamed_1
Caption: not completed. Conversely, only 1 of 7 children (14.3%) died after successful ICD implantation (**Table 1**)  Association between gene mutations and malignant events in children of hypertrophic cardiomyopathyMYH7ALPK3MYBPC3TNNI3Compound mutations with MYBPC3 and MYH7TPM1TNNT2
Genes (6): ALPK3, MYBPC3, MYH7, TNNI3, TNNT2, TPM1
